Source: Rummagene, which extracts columns of genes from supplementary tables. Genes are given as human symbols even where the study used another organism, and not in the table's order.

Genes (25): PANX1, P2RY13, P2RY2, P2RY4, P2RY8, ADORA1, P2RY11, P2RY1, P2RY6, P2RY14, P2RX3, P2RX7, P2RX1, P2RY10, P2RX4, NT5E, P2RX5, P2RX6, ADORA2A, ADA, ENTPD1, P2RX2, P2RY12, ADORA3, ADORA2B
Column: elife-86971-supp1.docx-0-Genes
Caption: for each purinergic gene. PDAC molecular subtypes associated with purinergic signaling genes were varied (**Supplementary file 1**)  Pancreatic cancer molecular subtypes associated with purinergic gene expressions.Purinergic genes with significantly higher expression in a specific molecular subtype have been listed below. If no significant higher expression was observed not applicable (N/A) is shown

Paper: PMC10069867
